Paper: PMC7886807
Source: Rummagene, which extracts columns of genes from supplementary tables. Genes are given as human symbols even where the study used another organism, and not in the table's order.

Column: Table_1.CSV--Unnamed_1
Caption: we selected, the mutation types of 1920 SMGs and 383 samples are listed in **Supplementary Table 1**  Click here for additional data file
Genes (1859): A2M, A2ML1, AADAC, AASDH, AASS, ABCA10, ABCA6, ABCA7, ABCB6, ABCC9, ABCD1, ABCD2, ABCF2, ABL1, ABLIM1, ABRAXAS2, ABTB2, ACACB, ACADVL, ACBD5, ACE, ACE2, ACLY, ACRBP, ACSF2, ACSL1, ACSL5, ACSM5, ACTG1, ACTL6B, ACTN2, ACTN4, ACVR2B, ADAM29, ADAM33, ADAMTS1, ADAMTS13, ADAMTS15, ADAMTS18, ADAMTS2, ADAMTS5, ADAMTSL1, ADAMTSL3, ADCY5, ADD2, ADGRB1, ADGRB3, ADGRD1, ADGRE2, ADGRE3, ADGRG3, ADGRL3, ADGRL4, ADGRV1, ADNP, AFDN, AFF1, AFF2, AGL, AGPAT4, AGPAT5, AHCTF1, AHI1, AK7, AKAP3, AKAP9, AKT3, ALCAM, ALDH8A1, ALG12, ALG1L2, ALKBH8, ALMS1, ALOXE3, ALX4, AMBRA1, AMDHD1, AMPD1, AMZ1, ANK1, ANKHD1-EIF4EBP3, ANKMY1, ANKRD11, ANKRD12, ANKRD2, ANKRD24, ANKRD30A, ANKRD34C, ANKRD52, ANOS1, AOAH, AOX1, AP2M1, AP3D1, AP4M1, APH1B, APLP2, APOBEC2, APOH, APP, AQP7, AR, ARFGAP3, ARHGAP11A, ARHGAP24, ARHGAP29, ARHGEF1, ARHGEF12, ARHGEF7, ARID1A, ARID2, ARID4B, ARID5B, ARL6IP5, ARMC1, ARMC10, ARMC5, ARNT, ARPP21, ARR3, ARSK, ARV1, ARVCF, AS3MT, ASB5, ASB7, ASPM, ASTE1, ASTN1, ASXL1, ATAD3B, ATAD5, ATF4, ATG4A, ATIC, ATM, ATP11A, ATP13A2, ATP13A4, ATP13A5, ATP1B1, ATP2B2, ATP2C1, ATP4A, ATP5IF1, ATP6V1B1, ATP8A2, ATP8B1, ATR, ATRX, AUP1, AURKAIP1, AXL, B4GALNT2, BABAM2, BAIAP2L2, BAP1, BARX2, BATF2, BAZ1A, BAZ1B, BAZ2A, BAZ2B, BCAR1, BCAS1, BCAT2, BCHE, BCL11A, BCL11B, BCL2L2, BCL9, BCL9L, BCLAF1, BCO1, BCO2, BDP1, BEST3, BET1L, BID, BIRC3, BLM, BLMH, BLTP1, BMAL2, BMP1, BMP2, BMP2K, BMPR1B, BMPR2, BRCA1, BRCA2, BRD8, BRWD1, BSN, BSX, BTBD8, C1S, C2CD3, C4BPA, C4BPB, C6, C7, C9, CA11, CA4, CABIN1, CABP1, CABP2, CABYR, CACNA1B, CACNA1C, CACNA1G, CACNA1H, CACNB2, CAD, CADM4, CADPS, CAMK2D, CAMK4, CAPN13, CAPRIN2, CARD10, CARD14, CARD6, CASC3, CASK, CASP6, CASP8, CASP8AP2, CASR, CAST, CATSPER2, CATSPERT, CBFB, CBLL2, CBLN1, CCAR1, CCDC121, CCDC125, CCDC146, CCDC18, CCDC34, CCDC42, CCDC66, CCDC69, CCDC88C, CCL13, CCL4L2, CCNB3, CCNL2, CCNQ, CCR2, CCR3, CCR5, CCR7, CCT3, CD14, CD19, CD1A, CD1D, CD22, CD226, CD248, CD300A, CD300LF, CD300LG, CD4, CD40, CD5, CD55, CD69, CD84, CD93, CDAN1, CDC42BPA, CDC42BPG, CDC5L, CDC6, CDCP1, CDH1, CDH10, CDH16, CDH6, CDK11B, CDK12, CDKL5, CDKN1B, CDR2L, CDV3, CECR2, CELA1, CELSR1, CELSR2, CELSR3, CENPC, CENPF, CENPL, CENPO, CEP120, CEP135, CEP170, CEP350, CFAP100, CFAP263, CFAP44, CFAP70, CFAP74, CFH, CFTR, CHD1L, CHD3, CHD4, CHD6, CHI3L1, CHKB, CHML, CHORDC1, CHRM5, CHRND, CHSY3, CHURC1, CILP, CILP2, CIMIP2A, CIP2A, CLCN2, CLCN3, CLEC4E, CLEC9A, CLIP1, CLMN, CLNS1A, CLSPN, CLU, CMAS, CNGA2, CNIH1, CNOT1, CNTLN, CNTN6, CNTNAP1, CNTNAP2, CNTNAP4, CNTROB, COG6, COIL, COL11A1, COL11A2, COL14A1, COL17A1, COL18A1, COL19A1, COL1A1, COL20A1, COL21A1, COL25A1, COL2A1, COL3A1, COL4A1, COL4A2, COL6A3, COL9A1, COL9A3, COMMD5, COPS4, COPS6, COQ9, COXFA4, CPEB1, CPNE1, CPNE3, CPNE8, CPT1A, CR2, CRACD, CRACR2B, CRCP, CRISPLD1, CROCC, CRYGC, CSAD, CSF2RB, CSMD1, CSMD2, CSNK1G3, CSPG4, CST2, CTCF, CTH, CTNNA1, CTNNA3, CTPS2, CTU2, CUBN, CUL7, CUZD1, CX3CR1, CYB5D2, CYFIP2, CYP27C1, CYP2C18, CYP2D7, CYP7B1, D2HGDH, DAB1, DALRD3, DAO, DAZAP1, DBNDD2, DCAF1, DCAF6, DCHS2, DCP2, DCST1, DCST2, DCT, DCTN1, DDX27, DDX43, DDX5, DEAF1, DEFB132, DENND1C, DENND4A, DENND4B, DENND4C, DEPDC1, DEPDC7, DERA, DET1, DEUP1, DGKB, DGKG, DHRS9, DHX30, DHX34, DISP1, DLC1, DLEC1, DLG2, DLG3, DLGAP2, DLX5, DMD, DMGDH, DMKN, DMP1, DMRT1, DMXL1, DNAAF4, DNAH10, DNAH11, DNAH12, DNAH14, DNAH17, DNAH2, DNAH5, DNAH7, DNAH8, DNAH9, DNAI1, DNAI2, DNAJA3, DNAJA4, DNAJB5, DNAJC1, DNAJC16, DNAJC2, DNALI1, DNASE1L2, DNM1L, DNMBP, DOCK11, DOCK7, DOLK, DONSON, DOP1A, DOT1L, DPP10, DPRX, DPY19L2, DRC10, DRC11, DSCAML1, DSEL, DSG3, DSN1, DSP, DSPP, DTNB, DUSP16, DUSP29, DYNC2H1, DYNC2LI1, DYSF, E2F1, E2F3, ECEL1, ECHDC2, ECT2, EDAR, EEF2K, EFEMP1, EFR3A, EGR3, EHD2, EHD3, EIF1AX, EIF2AK4, EIF2B2, EIF3I, EIF4ENIF1, ELAPOR2, ELF1, ELFN1, ELMO2, ELOA, ELP1, ELP3, EMCN, EML4, EML5, ENOX1, ENTPD1, EP300, EPAS1, EPB41, EPB41L4A, EPDR1, EPHA3, EPN2, EPN3, EPPK1, EPS15, EPS8, ESCO1, ESPL1, ESR1, ETF1, EVC2, EWSR1, EXTL3, EYS, EZH2, F2, FADS1, FAHD2B, FAM111A, FAM117B, FAM120A, FAM135B, FAM153A, FAM171A1, FAM171B, FAM177B, FAM181A, FAM193A, FAM193B, FAM53C, FANCD2, FAP, FARP2, FAT2, FAT4, FBXL13, FBXL17, FBXL2, FBXL5, FBXO15, FBXO3, FBXO4, FBXO44, FBXW7, FCER1A, FCHO1, FER1L5, FER1L6, FGD2, FGD4, FGF7, FGFR4, FHDC1, FHIP1B, FILIP1L, FLAD1, FLG2, FLI1, FLII, FLNA, FLT3LG, FMO2, FN1, FNDC1, FNIP1, FOLH1, FOXA1, FOXO3, FOXP1, FOXP3, FRAS1, FRMPD2, FRY, FSHR, FST, FUT2, FUT6, G6PD, GABRP, GAL, GALNT11, GALNT17, GALNT3, GALNT7, GALNT9, GALNTL5, GARIN5B, GATA3, GATAD2A, GBGT1, GBP2, GBP4, GCC2, GCGR, GCM2, GDF6, GDPD2, GDPD5, GGCT, GIGYF2, GIMAP7, GIN1, GINS2, GIPC3, GJA10, GLCE, GLDC, GLI3, GLRA3, GLRX2, GLS, GLYR1, GMFB, GNAS, GNAT2, GNL3L, GNPNAT1, GNPTAB, GNRH2, GOLGA3, GOLGA4, GOLGB1, GON4L, GPATCH1, GPR151, GPR155, GPR179, GPR3, GPR84, GPRIN1, GPRIN2, GPRIN3, GPS2, GPSM2, GPX4, GRAMD1B, GRB10, GREB1L, GRHL2, GRIA1, GRIA3, GRIK1, GRIK2, GRIN2A, GRM1, GRM3, GRM8, GSTA4, GTF2IRD2, GTF3C1, GUCY1A2, GUCY1B1, GUCY2C, GYG1, GYPB, GZMM, H2AC14, H2AC17, H2BC3, H2BW1, H3C2, HACE1, HAS3, HAUS3, HCRTR2, HDAC1, HDAC2, HDAC9, HEATR1, HEATR4, HECTD1, HEG1, HELZ, HERC2, HERC5, HERC6, HIVEP2, HLA-B, HLA-C, HLA-DRB1, HLA-G, HMBOX1, HMCN1, HMGB3, HMGCS1, HMGN5, HMMR, HNF1A, HNF1B, HNRNPA3, HNRNPD, HNRNPH2, HNRNPL, HOOK3, HOXA4, HOXC6, HPR, HPSE, HRC, HRNR, HS3ST2, HSD17B13, HSDL2, HSF5, HSP90B1, HSPD1, HTR3A, HTT, HYDIN, IAPP, IFI35, IFNA6, IFT122, IFT140, IFT74, IGDCC3, IGLON5, IGSF1, IGSF5, IL12A, IL18BP, IL19, IL1R2, IL1RAP, IL20RA, IL23R, IL2RB, IL6, IL6ST, ILF2, ILF3, ILK, INO80, INPP4A, INPP5A, INTS8, IP6K2, IPO11, IQCF6, IQGAP2, IQSEC1, ISX, ITGA8, ITGAD, ITGB2, ITLN2, ITM2A, ITPKC, ITPR1, IVD, IZUMO1R, JADE3, JAG1, JAGN1, JAK2, JAK3, JSRP1, JUN, KBTBD12, KBTBD4, KCNB2, KCNH6, KCNH7, KCNK13, KCNMA1, KCNMB2, KCNQ3, KCNS2, KCNT1, KCNT2, KCP, KCTD21, KCTD8, KDELR2, KDM2A, KDM4D, KDM5C, KDM6A, KEAP1, KHSRP, KIAA0408, KIAA1217, KIAA1328, KIAA1755, KIF16B, KIF1A, KIF20B, KIF21A, KIF26B, KIF4A, KIF5B, KIFAP3, KIFC3, KLC4, KLF15, KLHDC8B, KLHL1, KLHL17, KLHL3, KLHL30, KLHL8, KLK1, KLK11, KLRB1, KLRF1, KMT2A, KMT2C, KNL1, KPNA3, KRI1, KRT19, KRT36, KRT38, KRT81, KRT82, KRT9, L3MBTL3, LAMA2, LAMA3, LAMA4, LAMA5, LAMB1, LAMB2, LAMP3, LARP1B, LARP4B, LARS2, LATS1, LCA5, LCA5L, LCE1D, LCE2A, LCT, LCTL, LEPR, LETM1, LETM2, LGALS14, LGALS2, LGALS9B, LGI2, LGR5, LHFPL4, LIAS, LIF, LIFR, LILRA1, LILRA6, LIPF, LLGL2, LMOD3, LMTK3, LOX, LPA, LPCAT4, LPIN2, LPO, LRCH3, LRRC10, LRRC37A3, LRRC41, LRRC66, LRRC70, LRRK1, LRRN3, LRRTM1, LTBP4, LUC7L2, LY75, LYSMD3, LYSMD4, LYST, LZTFL1, MACF1, MADD, MAGED1, MAGEE1, MAGI2, MAML3, MAN1A2, MAN2B1, MANEA, MAOA, MAP1A, MAP1B, MAP2, MAP2K4, MAP2K5, MAP2K7, MAP3K1, MAP3K11, MAP3K12, MAP3K13, MAP3K4, MAP3K6, MAP3K9, MAP4, MAPK8, MARK2, MAST4, MBD5, MBD6, MBOAT4, MCCC1, MCF2L, MCM7, MDC1, MDGA1, MDM4, MDN1, MECOM, MED12, MED20, MED23, MED24, MED27, MED8, MEF2A, MEF2C, MEF2D, MEGF8, MEIS2, MEN1, MEST, MET, METTL13, METTL2A, MGAT4B, MGAT5, MGAT5B, MIA2, MIB2, MICAL1, MID2, MINDY3, MINPP1, MKLN1, MLC1, MLH1, MLLT10, MMP12, MMS19, MNDA, MOCOS, MORC4, MPP2, MPP4, MPZL1, MRC2, MRFAP1, MRGPRX1, MRPL46, MRPS25, MRPS30, MRPS7, MSL2, MSR1, MST1, MSX2, MTMR14, MTO1, MTOR, MTPAP, MTX2, MUC12, MUC17, MUC5B, MUC6, MYB, MYBBP1A, MYBL1, MYBPC2, MYBPC3, MYBPHL, MYCT1, MYEF2, MYH11, MYH14, MYH15, MYH6, MYH7B, MYH9, MYLK, MYO10, MYO1H, MYO3A, MYO5A, MYO5C, MYO6, MYO7A, MYO7B, MYOF, MYOM2, MYPN, MYT1L, NAB1, NANS, NAV1, NAV2, NAV3, NBAS, NBEA, NBEAL2, NBPF10, NBR1, NCAM2, NCCRP1, NCDN, NCOA2, NCOA6, NCOR1, NCOR2, NDUFS7, NEB, NEBL, NEK5, NEK9, NELL2, NEUROD2, NEUROD4, NF1, NF2, NFAT5, NFATC4, NFE2L2, NFE2L3, NFKB2, NFYB, NGFR, NHSL1, NIN, NIPAL2, NIPBL, NKAP, NKD2, NKX6-2, NLGN1, NLRC4, NLRC5, NLRP12, NLRP13, NLRP2, NLRP3, NME4, NMS, NMT1, NMT2, NOC3L, NOMO1, NOS1, NOSTRIN, NOTCH2, NOX4, NPAS3, NPAT, NPDC1, NPTN, NPY1R, NR6A1, NRAP, NRCAM, NRK, NRP1, NRP2, NRXN2, NT5DC2, NTM, NTRK2, NUDT10, NUDT11, NUDT12, NUDT18, NUFIP2, NUP205, NUP214, NUP54, NUP98, NUSAP1, NWD1, OBSCN, OC90, ODAD4, ODF1, OFD1, OMD, OPHN1, OR10G4, OR13D1, OR14I1, OR2B11, OR2B3, OR2F1, OR2M2, OR2T2, OR4L1, OR52H1, OR56A4, OR6A2, OR6B1, OR6C2, OR6X1, OR7A5, OR7C1, OR7D4, OR8B8, OS9, OSBPL1A, OSBPL8, OTOP1, OTUD4, OTX2, OXGR1, P3H1, PAAF1, PABPC1, PABPC3, PABPC4L, PADI2, PAN2, PAPPA2, PARP2, PARP6, PARP8, PATJ, PAXIP1, PC, PCBP2, PCDH1, PCDH10, PCDH15, PCDH17, PCDH7, PCDH9, PCDHA13, PCDHAC2, PCDHB4, PCDHB6, PCDHGB2, PCDHGB6, PCGF2, PCLO, PCNT, PCNX2, PCSK2, PDCD6IP, PDE2A, PDE9A, PDGFB, PDILT, PDS5B, PDXDC1, PEX1, PEX6, PFKM, PHEX, PHF12, PHF2, PHF20L1, PHKA2, PHLPP2, PHTF1, PHTF2, PIAS2, PIK3CA, PIP4K2C, PITPNC1, PITX2, PIWIL1, PIWIL2, PIWIL3, PJA1, PKD1, PKD1L1, PKD1L2, PKHD1, PKHD1L1, PKN3, PKNOX2, PLA2G6, PLCE1, PLCG1, PLCH1, PLCL2, PLCXD3, PLEK2, PLEKHA8, PLEKHG1, PLEKHG5, PLEKHH3, PLEKHM3, PLIN4, PLK2, PLPP4, PLPP5, PLXNA3, PMEPA1, PML, PNLIPRP3, PNMA8A, PNPLA3, POLA1, POLH, POLM, POLQ, POLR1B, POLR1C, POLR2B, POLR2C, POMT2, POP1, POP5, POTEF, PPEF1, PPEF2, PPFIA4, PPM1B, PPM1E, PPP1R14A, PPP1R3A, PPP1R3B, PPP1R3C, PPP1R9A, PPP2CA, PPP2R5C, PQBP1, PRDM12, PRDM14, PRDM15, PRDM5, PRDM8, PREX1, PRICKLE2, PRKAR1A, PRKCE, PRKCQ, PRKDC, PRKG2, PRKRA, PRMT2, PRMT9, PROM1, PRPF38B, PRPF40A, PRPF40B, PRPSAP2, PRR14, PSD2, PSG11, PSIP1, PSMD1, PTCD1, PTCHD1, PTEN, PTGER1, PTMS, PTPA, PTPN14, PTPN3, PTPN5, PTPRB, PTPRC, PTPRD, PTPRE, PTPRH, PTPRK, PTPRM, PTPRU, PUM1, PYCARD, PYGB, PYGM, QRICH2, QSER1, QSOX2, RAB11A, RAB29, RAB2A, RAB36, RAB6A, RABEP1, RAD23A, RAD54B, RAD9A, RADIL, RAI1, RALGAPA1, RALGAPB, RAMP3, RAN, RAPGEF2, RAPGEF3, RARB, RARG, RARRES1, RASA2, RASGRF1, RASIP1, RASSF5, RB1, RB1CC1, RBBP6, RBBP8, RBM12, RBM12B, RBM14, RBM15, RBM26, RBM34, RBM39, RBM41, RBM5, RBMX, RBMXL1, RC3H2, RCAN3, RDH11, RDH5, REG1B, REM1, RENBP, RERE, RESP18, REST, RETNLB, REV1, RFTN2, RFX3, RFXANK, RGPD3, RGPD4, RGS17, RGS3, RGS4, RGS7, RHCG, RHO, RHOBTB1, RIMBP2, RIMKLB, RIMS2, RINT1, RIPOR1, RNF139, RNF215, RNF217, ROBO1, ROS1, RPAP1, RPAP3, RPGR, RPL18, RPL5, RPL8, RPS6KA3, RPS6KB2, RRAGB, RRP1, RSPH4A, RSPO4, RTN1, RTN4, RTN4IP1, RTN4RL1, RTTN, RUFY1, RUNX1, RYR1, RYR3, SAAL1, SACK1A, SACK1G, SAE1, SALL1, SAMD11, SAMD3, SARM1, SCN1A, SCN2A, SCN3A, SCN5A, SCN9A, SCPEP1, SCRN3, SCYL3, SDK1, SDR39U1, SEC13, SEC24C, SEC31A, SEMA3C, SEMA3D, SEMA5A, SEMA5B, SEMA6D, SERAC1, SERPINA11, SESN2, SET, SETD2, SETDB1, SF3B1, SFPQ, SFTPC, SFXN4, SFXN5, SGCZ, SGK1, SH3GL3, SH3TC2, SHPRH, SHROOM4, SI, SIAH1, SIDT1, SIGLEC15, SIK3, SIL1, SIM2, SIN3B, SIX1, SLAMF7, SLC13A5, SLC17A4, SLC17A8, SLC1A3, SLC22A25, SLC22A9, SLC25A13, SLC25A16, SLC25A25, SLC25A35, SLC25A5, SLC26A3, SLC26A6, SLC27A3, SLC27A4, SLC28A2, SLC2A9, SLC30A8, SLC32A1, SLC34A3, SLC35B2, SLC35F2, SLC38A10, SLC38A4, SLC39A2, SLC44A5, SLC4A5, SLC4A7, SLC66A1, SLC6A1, SLC6A18, SLC6A19, SLC71A2, SLC7A3, SLC8B1, SLC9A4, SLC9A5, SLCO1B3, SLFN12L, SLFN13, SLITRK4, SLITRK6, SLTM, SLU7, SMAD4, SMARCA1, SMARCA4, SMC1B, SMC4, SMG1, SMTNL1, SNAP91, SNED1, SNRNP70, SNRPB, SNX18, SNX5, SNX7, SOCS4, SORBS2, SORCS1, SOX30, SOX9, SP3, SPAM1, SPARCL1, SPATA4, SPDYE3, SPEF2, SPEN, SPG11, SPG7, SPINT3, SPN, SPRR2B, SPRR2F, SPSB2, SPTA1, SPTBN1, SPZ1, SRBD1, SRGAP2, SRL, SRP68, SRPRA, SSC5D, SSRP1, ST8SIA6, STAB2, STAC, STAG1, STAG2, STAG3, STAT4, STC1, STK11, STMN4, STRA8, STRN4, STX7, STXBP2, SULT1C3, SUMO1, SUZ12, SVIL, SYCP2, SYCP2L, SYMPK, SYNE1, SYNE2, SYNGAP1, SYNJ1, SYNJ2, SYNPR, SYT17, SYT3, SYT6, SYTL1, SYTL2, TAAR1, TADA2A, TAF1L, TAOK1, TAOK3, TAP1, TARBP1, TAS2R10, TAS2R30, TAS2R46, TBC1D1, TBC1D24, TBC1D4, TBC1D8, TBC1D9, TBKBP1, TBL1XR1, TBX3, TBX4, TCERG1, TCFL5, TCP11L2, TDRD10, TEAD1, TEC, TECTA, TENT5A, TEX11, TEX15, TFAM, TFDP2, TFR2, THAP12, THNSL1, THOC2, THSD4, THSD7A, THSD7B, TIA1, TINAG, TLE3, TLE6, TLL1, TLR4, TLR5, TLR8, TM6SF2, TM7SF3, TMC5, TMED10, TMEM106B, TMEM108, TMEM120A, TMEM131, TMEM132D, TMEM151B, TMEM170A, TMEM201, TMEM213, TMEM220, TMEM38A, TMEM70, TMIGD1, TMPRSS6, TNFRSF11B, TNFSF4, TNRC6A, TNRC6B, TOGARAM1, TOP3A, TP53, TP53I3, TPD52, TPI1, TPM2, TPO, TPST1, TPTE2, TRAF3, TRAF7, TRAPPC10, TRAPPC2L, TRAPPC9, TRAT1, TRERF1, TRHDE, TRIL, TRIM22, TRIM32, TRIM50, TRIM59, TRIM6-TRIM34, TRIM67, TRIP10, TRIP11, TRIP12, TRMT5, TRO, TRPM4, TRPS1, TRRAP, TSGA10, TSNAXIP1, TSPAN10, TSPAN12, TSPAN17, TSPAN32, TSPAN8, TTC21B, TTC28, TTC39B, TTLL5, TTLL9, TTN, TUBA3C, TULP4, TUT7, TXNDC11, TXNDC15, TXNDC16, TYRO3, TYRP1, TYW1B, UACA, UBA6, UBC, UBE2V1, UBE4B, UBQLN1, UBR7, UCK2, UGT2B15, UGT2B4, UGT8, ULBP2, UNC13C, UNC5B, UNC80, UPB1, URB1, URGCP, USE1, USH1C, USH2A, USP13, USP15, USP21, USP34, USP36, USP39, USP42, USP6, USP9X, UTRN, VCAM1, VCAN, VCL, VCX3B, VGLL4, VPS11, VPS13D, VPS4A, VPS50, VRK1, VSIG10, VSIG4, VSTM2A, VSTM2L, VTI1B, VWF, WARS2, WASHC4, WASL, WDFY3, WDFY4, WDR11, WDR13, WDR17, WDR5, WDR7, WDR72, WDR90, WWC2, WWC3, WWP2, XBP1, XIRP2, XKR5, XPO4, XPO5, XRN1, XRRA1, YEATS4, YIPF6, YTHDF1, YY1AP1, ZAN, ZBED11, ZBED5, ZBTB33, ZBTB4, ZBTB40, ZBTB41, ZCCHC17, ZCCHC2, ZCWPW1, ZDBF2, ZDHHC18, ZDHHC5, ZFHX3, ZFP3, ZFP30, ZFYVE16, ZFYVE27, ZFYVE9, ZHX1, ZIM2, ZKSCAN1, ZMIZ2, ZMYM2, ZMYM4, ZNF10, ZNF112, ZNF142, ZNF207, ZNF208, ZNF215, ZNF217, ZNF229, ZNF283, ZNF292, ZNF300, ZNF347, ZNF385B, ZNF415, ZNF420, ZNF430, ZNF438, ZNF44, ZNF440, ZNF461, ZNF469, ZNF480, ZNF486, ZNF492, ZNF501, ZNF507, ZNF512, ZNF518A, ZNF519, ZNF532, ZNF534, ZNF546, ZNF552, ZNF564, ZNF572, ZNF592, ZNF597, ZNF615, ZNF618, ZNF619, ZNF620, ZNF623, ZNF626, ZNF629, ZNF630, ZNF646, ZNF660, ZNF667, ZNF669, ZNF675, ZNF682, ZNF687, ZNF695, ZNF699, ZNF700, ZNF717, ZNF749, ZNF804B, ZNF831, ZNF875, ZNF90, ZNF93, ZNF99, ZNFX1, ZP4, ZPBP2, ZRANB3, ZSCAN12, ZZEF1

Column: Table_3.CSV--Unnamed_1
Caption: module genes and the SMGs. The list contains 227 SMGs and is shown in **Supplementary Table 3**  Click here for additional data file
Genes (226): A2ML1, ABTB2, ACE2, ACTN2, ADAM29, ADAMTS13, ADAMTS15, ADD2, ADGRV1, AK7, AKAP3, ALDH8A1, AMDHD1, AMZ1, ANKRD24, ANKRD30A, AR, ATP13A4, ATP13A5, ATP2B2, ATP6V1B1, B4GALNT2, BAIAP2L2, BARX2, BCAS1, BCL11A, BEST3, BMP2, BMPR1B, BSN, C4BPA, CACNA1B, CACNA1H, CAPN13, CCNB3, CECR2, CELSR3, CFAP70, CFAP74, CFTR, CHI3L1, CNGA2, CNTNAP2, COL11A2, COL2A1, COL9A1, COL9A3, CRACD, CRISPLD1, CST2, CUZD1, CYP27C1, CYP2D7, DCHS2, DCST2, DEFB132, DEUP1, DLX5, DMD, DMKN, DNAH10, DNAH11, DNAH17, DNAH5, DNAH7, DNAI1, DNALI1, DNASE1L2, DPP10, DSCAML1, DSG3, EDAR, ESR1, EYS, FAT2, FBXL13, FBXO15, FER1L5, FGFR4, FOLH1, FOXA1, FRAS1, FRMPD2, FUT2, FUT6, GABRP, GAL, GALNT3, GLDC, GLRA3, GNAT2, GPR179, GPR3, GPRIN2, GREB1L, GRM3, HAS3, HEATR4, HNF1A, IGDCC3, IGSF5, IL19, IL20RA, KBTBD12, KCNB2, KCP, KIAA1755, KIF1A, KLK1, KLK11, KRT81, LCT, LCTL, LETM2, LGALS9B, LGR5, LMTK3, LPO, LRRC66, MAP2, MET, MGAT5B, MPP2, MST1, MSX2, MUC5B, MUC6, MYH15, MYH7B, MYO1H, NCAM2, NCCRP1, NEK5, NELL2, NOSTRIN, NPAS3, NPY1R, NR6A1, NWD1, ODAD4, OR7A5, OXGR1, PABPC4L, PADI2, PCSK2, PDE9A, PKD1L1, PKHD1, PLCE1, PLCH1, PNMA8A, PNPLA3, POTEF, PPP1R14A, PPP1R3C, PROM1, PTCHD1, RAB36, RARRES1, RHCG, RIMS2, ROS1, RSPO4, RYR1, RYR3, SACK1A, SCN2A, SCN5A, SEMA5B, SERPINA11, SH3GL3, SH3TC2, SIDT1, SIGLEC15, SIM2, SIX1, SLC13A5, SLC26A3, SLC30A8, SLC34A3, SLC39A2, SLC44A5, SLC9A5, SLITRK6, SMC1B, SNAP91, SORCS1, SOX30, SPATA4, ST8SIA6, STAC, SYCP2L, SYT17, SYT3, TBX4, TECTA, TLE6, TMC5, TMEM108, TMEM151B, TMEM213, TMEM38A, TMPRSS6, TRIM67, TSNAXIP1, TSPAN10, TTLL9, TUBA3C, UGT2B15, UGT2B4, UGT8, ULBP2, UNC80, USH1C, USH2A, VSTM2A, WDR17, WDR72, ZAN, ZIM2, ZNF229, ZNF300, ZNF385B, ZNF486, ZNF492, ZNF667
